Source: Rummagene, which extracts columns of genes from supplementary tables. Genes are given as human symbols even where the study used another organism, and not in the table's order.

Genes (16): IL27, IL18, IL4, IL17F, IL22, IL15, IL2, IL10, CCL7, IL13, IL5, IL3, IL6, FGF2, CCL2, CXCL9
Column: fcell-13-1528213.nxml-TABLE_2-Biomolecule

Paper: PMC11880289
